Source: Rummagene, which extracts columns of genes from supplementary tables. Genes are given as human symbols even where the study used another organism, and not in the table's order.

Genes (5): CCL18, CCL2, CCL22, CXCL12, IL10
Column: 41598_2020_67956_MOESM2_ESM.docx-2-
Caption: 15%8. Otherwise participants were defined as non-progressors (n = 25; demographics in Supplemental Table **S1**)  Supplementary information

Paper: PMC7374599
